Paper: PMC3637093
Gene lists read by software from the paper's tables and supplementary files (Rummagene). Names were converted to human gene symbols, whatever the organism studied; row order is not kept.

Column: 1746-6148-9-69.nxml--Gene
Caption: humans; BRCA1, BRCA2, BRIP1, CDH1, CHEK2, EGFR, ERBB2 (HER2), ESR1, PTEN and STK11 (Table **7**)  Genes evaluated for association to CMTBRCA1BRCA2BRIP1CDH1CHEK2EGFRERBB2 (HER2)ESR1PTENSTK11
Genes (9): PTEN, CHEK2, ESR1, BRCA2, CDH1, BRIP1, BRCA1, EGFR, STK11

Column: 1746-6148-9-69-S3.docx-0-Gene
Caption: All samples were genotyped for 52 previously described canine SNPs [1**3**]  Additional file 3Genotyped single nucleotide polymorphisms, genome position, reference ID and alleles  Click here for file
Genes (6): ESR1, BRIP1, CDH1, CHEK2, BRCA1, EGFR
